Paper: PMC11641537
Gene lists read by software from the paper's tables and supplementary files (Rummagene). Names were converted to human gene symbols, whatever the organism studied; row order is not kept.

Column: ijms-25-12507.nxml-Table_1-Pathway
Genes (7): EGFR KRAS APC TP53 BRAF NRAS ERBB2
